Paper: PMC4839075
Gene lists read by software from the paper's tables and supplementary files (Rummagene). Names were converted to human gene symbols, whatever the organism studied; row order is not kept.

Column: 40246_2016_Article_74.nxml--Approved_protein_symbol
Caption: a majority of Ly6/uPAR family members, while it is absent in a few (Table **3**)  Expression patterns, interacting factors and cellular functions of mouse Ly6/uPAR family proteinsACRV1CD177CD59ACD59BGMLGML2GPIHBP1LY6ALY6A2LY6C1LY6C2LY6DLY6ELY6FLY6GLY6G2LY6G5BLY6G5CLY6G6CLY6G6DLY6G6ELY6G6FLY6G6GLY6HLY6ILY6KLY6LLY6MLYNX1LYPD1LYPD2LYPD3LYPD4LYPD5LYPD6LYPD6BLYPD8LYPD9LYPD10LYPD11PATE1PATE2PATE3PATE4PATE5PATE6PATE7PATE8PATE9PATE10PATE11PATE12PATE13PATE14PINLYPPLAURPSCASLURP1SLURP2SPACA4TEX101
Genes (35): LY6G6F, LY6S, TEX101, PATE2, GML, PLAUR, ACRV1, LY6E, LYPD4, PATE1, SPACA4, LY6G6D, LY6G6C, LYPD3, LYNX1, PINLYP, GPIHBP1, LY6L, LY6H, PATE3, LYPD2, SLURP2, SLURP1, LYPD6, LYPD1, CD177, LYPD5, LY6K, LYPD8, PSCA, PATE4, LY6G5C, LY6D, LYPD6B, LY6G5B
